Paper: PMC13782809
Gene lists read by software from the paper's tables and supplementary files (Rummagene). Names were converted to human gene symbols, whatever the organism studied; row order is not kept.

Column: bmjpo-10-1-s002.pdf-7-
Genes (8): RPS15 RPS16 RPS17 RPS18 RPS19 RPS20 RPS21 RPS23

Column: bmjpo-10-1-s002.pdf-12-
Genes (9): RPS13 RPS15 RPS16 RPS17 RPS18 RPS19 RPS20 RPS21 RPS23
